Paper: PMC5406835
Source: Rummagene, which extracts columns of genes from supplementary tables. Genes are given as human symbols even where the study used another organism, and not in the table's order.

Column: srep46239-s1.docx-0-Gene_name
Caption: Supplementary Material
Genes (104): S100A12, CEACAM6, FN1, IL13, CCL15, S100A8, CDKN1A, IL19, OSM, IFIT1, APOE, IRAK2, TGFB2, IFNG, PTGS2, NOD2, CCL22, CD7, LCN2, BAX, MEF2C, IL7, FAS, CD68, CX3CL1, IL22RA1, CD4, TNFSF11, THBS1, SELPLG, LY96, TNFRSF10C, IFI27, JAM3, IL1B, ELANE, PLAU, IL16, LTK, RRAD, CCL8, CEACAM1, FOXJ1, CFD, TLR4, SPA17, IL1RN, INPP5D, BATF, CCL26, CFP, HSD11B1, TLR1, PLAUR, CCRL2, HLA-DRB4, CXCL2, TARP, CXCL8, IL26, CXCL11, NOS2, THY1, LTF, CXCR2, S100A7, CSF1, NOD1, VEGFA, DUSP6, LIF, IL24, HCK, CD38, PNMA1, THBD, DMBT1, C6, VEGFC, TNFSF15, RORC, PRKCE, TNFRSF13C, CXCR4, CD6, CD40LG, NFATC2, C4B, IL12RB1, LAG3, DUSP4, IL2RB, FPR2, IDO1, IL1A, TNFRSF17, BAGE, SYCP1, IL5RA, TNFRSF12A, TTK, IL34, IL33R, CXCL14

Column: srep46239-s1.docx-1-Gene_name
Caption: Supplementary Material
Genes (135): TNFSF18, CXCL2, THBD, CCL22, TLR1, EGR2, KIT, JAM3, IL24, NFATC4, CXCL14, TCF7, MAGEC2, CCL28, FYN, CD53, FCER2, SMPD3, IL4, BCL10, IL16, IL19, BTK, CSF1, FEZ1, PTGS2, CHIT1, IL3RA, RORC, LCN2, MFGE8, TNFSF13B, PNMA1, TREM1, IL6R, TNFRSF12A, TNFRSF10B, C8B, JAML, TNFRSF13C, TAP1, DEFB1, PLAUR, BATF, CFP, CXCL11, NFATC2, IL13, ULBP2, FOS, CXCR4, IRAK2, CD274, SPA17, CEACAM6, IFITM1, FN1, NOS2, MEF2C, CXCL8, OSM, TREM2, MAPK11, FOXJ1, IL1A, TNFRSF10C, ADA, HCK, HLA-DQA1, THY1, CD7, TNFRSF11B, CXCL3, ITGA5, CD5, CD40LG, IRF7, NOD2, IL1B, PLAU, THBS1, CD4, IL5RA, CD79A, TNFSF15, CXCL6, LIF, TLR4, CFD, DMBT1, TGFB1, TNFAIP3, TNFRSF17, CCRL2, CXCL10, IL23A, LY96, ICAM4, HSD11B1, SELE, BAX, IFI27, CDKN1A, IL7, LBP, S100A12, PASD1, NT5E, IL33R, CCL25, INPP5D, CD38, CREB5, S100A8, CDH5, CCL15, DUSP6, RRAD, C6, LAG3, IDO1, ELANE, PRKCE, NLRC5, C1QB, CEACAM1, KLRD1, UBC, CD68, ISG15, OAS3, CCL14, CD6, MCAM, IL1RN

Column: srep46239-s1.docx-2-Gene_name
Caption: Supplementary Material
Genes (32): MCAM, IFIT1, IL1B, IL33R, DEFB1, NT5E, IL12RB1, CXCR2, CXCL10, OAS3, IFIT2, EGR2, FAS, IFITM1, JAK3, CCL8, CXCL14, ISG15, IRF7, AIRE, TREM2, IL1A, TREM1, IFI27, IL23A, SELPLG, CREB5, CCL26, RIGI, APOE, TICAM2, MAPK11
